Paper: PMC11875916
Source: Rummagene, which extracts columns of genes from supplementary tables. Genes are given as human symbols even where the study used another organism, and not in the table's order.

Column: v1.xml-Table_1-PrimaryAntibodies
Genes (5): NRF1, PINK1, CYB5R3, MFN1, MFN2

Column: v1.xml-Table_1-PrimaryAntibodies_1
Genes (5): ACAA2, TFAM, SIRT3, HADH, FIS1
